Paper: PMC6811505
Gene lists read by software from the paper's tables and supplementary files (Rummagene). Names were converted to human gene symbols, whatever the organism studied; row order is not kept.

Column: fnins-13-01103.nxml--Genes
Caption: hope of highlighting the development of potential biomarkers and therapeutic approaches (Figure 2 and **Table 2**)  Summary of altered microRNAs (miRNAs) and their targeted genes in Multiple system atrophy (MSA)SNCAHDAC6BDNFIGF-1NR4A2TLR4TLR3NLRP3TLR7MTORATG4DPOU2F1SLC1A1, SLC6A6CASP9, TP53
Genes (10): SLC1A4, GBA1, SNRPN, MAPT, EDN1, NMD3, SHC2, COQ2, FBXO47, SNCA

Column: fnins-13-01103.nxml--Target_genes
Genes (11): TLR4, HDAC6, MTOR, ATG4D, TLR3, BDNF, TLR7, POU2F1, NLRP3, SNCA, NR4A2
